Gene lists read by software from the paper's tables and supplementary files (Rummagene). Names were converted to human gene symbols, whatever the organism studied; row order is not kept.

Genes (1987): PLBD1 LCE3E ATP5MF UROD IL20RB TSPAN10 PCBP3 NRP1 OLFM1 H2BC17 GIMAP7 EPS8 ALPK2 IVL CCT5 S100A3 KLC3 ECHDC1 ARG1 RHOBTB3 SPRR1A MS4A4E H3C4 IGFBP5 VWF SLC9A3 BST2 MASP2 IRF8 MEX3D RXRG PLEKHG2 TFR2 EREG PTN KPLCE SPTBN2 ITGAX RUMY2 PRAME PTPRJ SRGAP3 REC8 TDRD12 GET1 RPL36 METTL22 PLAGL1 TRIO NPIPA6 CITED1 THY1 TOP6BL PCNX1 SULT1A3 ANKH RPL3 ARK2C NECAB3 FSTL1 COL27A1 RPL14 MTDH SLC12A5 S100A16 OXSR1 HOXB3 TRPM1 GPATCH4 CCNI2 FMR1 KSR1 HCLS1 HSD17B2 PRR9 DECR1 TCP11L2 SRGAP1 TPD52L1 CDH4 H2AC18 TTYH1 SPSB4 LAD1 EPS8L1 SCN8A CACYBP NECTIN1 IFI27 PLP2 PRKCB PSAP PLEKHH1 KRTAP9-2 SHCBP1L TYR SLC40A1 WDFY1 CD6 ACBD3 ETFB KRTAP8-1 LCE1B CHMP7 SORL1 BSCL2 TBC1D3B CIMAP1B SPEG FXYD1 KIAA1755 BNIPL TMEM176A PPP4C SPDYE10 CNPY2 MPP3 TRIB2 ABCA6 ZNF862 TARS1 RPL27 NR4A1 PSORS1C1 EXPH5 KRT13 JUND ARMC9 IFITM3 CAMK2A RUBCNL ASGR1 KRT19 MRFAP1 LAMA5 ITIH3 BHMT2 C1QB SYMPK TGM4 RASA4 STAT2 UBE2B TRAF4 BAZ2A GNAO1 ABCA10 CHRNA2 PRDX2 ANGPTL7 TNS1 TMEM268 ATP5ME ID3 TTN POLR1A IPO4 BIRC7 MLPH CTSS MFSD12 ASAH1 SEC61G RPS27 PRPF40B MAGI2 MEF2C UTY PARP14 STK38L CLU RARRES2 SIRAL2 MT-ND3 PIGT RPS19BP1 AFF3 MPI KCNC1 MYC UTS2B HLA-DPA1 S100A11 PA2G4 RBM28 CCDC92 IL1B EN1 KRTAP1-1 ZNF707 ZNF528 CCL21 KRTAP21-1 TTC22 PSMA7 PLEK CATSPERG LCP1 SYCE2 STX8 AOPEP DUS3L SLC1A2 WNT7A KRTDAP B2M LCE1A IPCEF1 TCHH SOX6 RNASEH2C MAST4 FCRL5 MACROH2A2 ZBTB20 CAPNS2 SOX5 LCE1C PRB4 DSE MELTF S100A10 PLAUR PKM PLXNC1 RGS3 COX17 VLDLR TPM3 CD68 MAK16 NABP1 AHNAK2 PLAT ZNF536 FCGR1A CPEB1 ALDH3A1 PAN2 KRT23 KRTAP9-9 DLX2 LY6G6C MGP XAGE1B TGM3 TENM2 RELA ZNF544 GABRA2 MYO1F GIPC1 DHCR7 CELSR1 RSPO4 LBH PTMS FKBP8 TCOF1 IL36RN S100A7A COL5A1 KRTAP20-1 PIH1D1 CRACD LCE1E COL4A2 HS3ST4 CD300E SMAD1 PPARGC1A MMP1 DDX54 RPS18 MIS18BP1 DPP9 RHBDF2 CNN1 CXADR TLX1 APCDD1 CCDC12 ERICH6 ANXA8 CD300LG ALDH1A2 VAT1L MX2 ABCF3 SLC1A3 TMCO6 HGS DUSP1 SCIN CHD2 LCP2 TMEM151B GP2 RPS15A MAPRE2 ATF3 MAD1L1 TRIM31 HMGA2 VKORC1L1 CAPNS1 ZNF408 DLG2 AZGP1 MT1F MX1 CPSF4 ALDH1L1 CLNS1A SLC6A13 TUBA4A IGFBP4 GPAT4 RNFT2 KLF14 CYB5R3 KRTAP4-7 DSG4 PTPRF IQCE BRSK1 ADIRF ATP5MJ NARS1 EXTL3 RAB11FIP3 SLC4A8 RORA TPM2 CCAR1 TBC1D13 KPRP TAF11L7 C19orf33 ABI3BP IGF2R ST3GAL6 CCR3 POTEM ADGRV1 CREB3L1 SHCBP1 LGALS9 EGFR LCE2C TNFSF10 ITGA6 GDAP1 RASGRF1 BTN3A3 LGALSL FFAR2 SAP25 DYNLL1 SOX1 DENND5B CSTA MCM2 S100B MARS1 LGALS7 ADAP2 FBLN1 SULT1C2 CTSK PPIB TRMT9B PRC1 PPP4R1 ADGRL2 CFD ANKRD17 RPS6KA1 CDK5RAP3 COL1A1 ZFR DHRS2 KCNAB2 SINHCAF MBP ZNF7 STK10 LCE1D PRDM2 KLK15 ACTN1 RHOV CCDC150 SACK1G PCOLCE PEX19 APOD FILIP1L SPINK5 CABLES1 FKRP CCNB1IP1 CFB RPS10-NUDT3 MDM2 SERPINF1 SRP14 ESRP2 COL24A1 FAH FBN1 KRT39 TACSTD2 CD22 CNTNAP3B MTA1 FMN1 XAGE1A KRTAP9-4 H2AC7 P3H1 CEP112 CSRP2 SULT2B1 MAP2 KLK7 PLEKHO1 SPTA1 MYO19 BEAN1 NTRK2 TPD52 HIC1 S100A7 PHF21B PRKCSH SNED1 DAPK1 GOLGA6L4 LHFPL2 NFKBIA HES6 AP3B2 WFS1 SYNPO2 AP2B1 CTSL ENO2 RPS2 PKNOX2 TTLL9 HLA-DQB1 THBS4 PIR PKP3 KRTAP19-1 PRKAR1B PLA2G4C PTPRC R3HDM2 CRABP2 S100A2 FAU CIAPIN1 BCL11A FOXN1 COL12A1 NAT9 ZNF75A CLDN11 VIPR1 SLIT3 IRF4 CARM1 KMT5A GATM SOD3 NGDN ALDH2 ARHGAP4 SDK1 NET1 IL32 AEBP1 ARHGAP9 ANKRD18B LAMA3 COL14A1 CRTAC1 GPR143 MCF2L TTC21A P2RY6 SERPINB3 HPGD COL4A1 LAMA1 CACNA1D CHCHD10 C6orf132 R3HDM4 BAALC RPL36A LILRB3 DPF3 POSTN SLC6A1 KRTAP2-3 TMSB10 SPINK9 TRIM29 BMP1 S100A1 SORD MARCHF3 OAZ2 GBP5 ACTB CXCL2 RPL11 CXCL8 DCAF11 H4C6 KRTAP21-2 EEF1G CRCT1 TUBB4A AQP1 PKMYT1 APOE JUP LIG1 HSPB8 GJC1 DUSP14 MMP17 SBSN FAM13C ABHD11 CHAF1A BHLHE41 LRCH4 PHOX2B KLC4 MICAL3 TYMP MLKL ALDH3B2 SF3A1 PSD4 CCDC80 LDHB CCDC40 OAS1 KCNQ5 LCE6A PODN SCO2 PLCB4 ZNF579 PLEKHG5 OBSCN MYOF ANK2 SLC52A3 MARCHF1 NDUFS6 GBF1 PKP2 ITGA10 ROBO1 ROMO1 CD79B ZNF677 HLA-DRB5 IK ANKLE1 BCLAF3 ARHGAP25 RASSF8 PCSK6 FAP RPS25 APOC1 KRT6B ISOC2 SYN3 DRC4 USP17L15 FN1 SPRR2G CYTH4 C4A RPS10 AMHR2 NGFR CACNB4 ANXA5 H2AC13 TUBA1A KRTAP1-3 LY6D H1-3 BCL2L14 STRC LRIG3 ERICH1 EPS8L3 CDH6 GOLGA6L22 NRXN1 KRTAP6-1 PI15 GOLGA6A MME HLA-DRA SMC4 KRTAP9-8 IPO8 FAM177A1 SPINK7 PTMA LAP3 EGR3 ADA2 IRF6 CDKN2A CYBRD1 FADS1 LAMC2 SMIM45 SLCO5A1 ITGA4 CNFN H3-3A EXOC3 MCAM ADAP1 CDCA3 MAX IHO1 CFTR ISG20 SCGB2A2 CCDC102B PPP2CB SLC2A14 NOS1 H4C15 MARCOL ZFPM2 CCDC136 TCL1A TNS4 CFAP61 CSF1R EPHA1 EPHX2 COL1A2 KCNK9 VCAN TNNT2 GOLGA6L24 SLC45A2 TPSB2 VIM ITGBL1 SERPINB2 EXOC4 NIFK DENND3 SPRR2B CRYAB DEFB4A NEXN AKAP13 CDK5RAP2 SPINT2 KANK1 MT1X EEF1A2 S100A14 SETSIP SRRM1 RDH13 SLCO1A2 PRDM7 NDUFS5 TERT KRTAP13-1 ACAP1 DEF8 ACTA2 MAL WDR43 TMSB4X LOC127898562 MICAL2 FARP1 CBY1 SLC38A7 CSNK2A1 PARVG MAP7D1 ZC3H4 PLP1 KRTAP2-1 EIF3D THBS1 NDRG1 PROM2 SYT8 CDH18 KRT6A ABAT NPM2 SNCA PTCH1 KRT6C FAM25A COL6A3 IFI44 NBEAL2 MCPH1 C13orf46 SDC1 ZNF875 EIF3CL CIZ1 PAX2 ZNF91 UBXN7 CHN2 CHCHD2 KRTAP4-1 ACSL6 IFT27 BAIAP2L1 GPR15LG MVP SSPN H2AC20 OPRM1 GTF2I NELL2 RPL7 GREM1 EBF1 TYROBP LRATD1 H4C5 CCDC61 CLDN1 MTCL1 NPIPB3 WDR46 TMC7 CIT ZMAT1 FOXL3 KRTAP4-8 KRT14 ARHGAP15 ARPC4-TTLL3 NEBL SPATA31A1 KRTAP3-3 BICDL2 FGFR1 HCN1 HLA-F ACADL LGALS7B CCDC88C GPD1 PAH LRRC27 KRT5 MAPK9 CXCL1 KIF5C ADAM12 B3GAT1 CHFR USP30 KRT9 LLGL2 DYNC2I1 MYO10 KCNT1 FAM50A YBX1 KRT33A PWWP3A CDK10 NPIPB5 PIF1 DEK TNFAIP2 BCAN FSCN3 PPP2R2B FTH1 CBS POU2AF1 CPQ BUB1B STXBP2 DCT RAB18 NBEA BLVRA ATP10B MPZL2 ECHDC2 TBC1D7 HLA-DPB1 GOLGA8N TMEM94 CDH11 SCEL KRT18 IER3 SPRR2D NKX2-3 IGF2BP3 SRSF5 TKT PFKM GRAMD1A MORF4L1 EIF4G3 EPB41L3 AIF1 MYO9B CTHRC1 F13A1 ARPC3 GOLGA6L6 DCD DNAJC11 HSP90AB1 OASL HLA-DRB1 SH2D4A FKBP10 DDX3Y ZNF19 IRF9 GREB1 ATG9B CCDC25 IGFBP7 KRTAP3-2 CFAP57 MEX3B FLG2 SLIT2 MYT1L DCAF8L2 MSH5 HACD1 DDIT3 KLF4 HNF4A HCCS HSPA9 MBOAT2 PRB3 RPS4Y1 SLC24A4 CLN6 COL13A1 KRT86 JADE1 PAX6 PHGDH AIMP1 ABL2 KRT2 POLD2 RYR1 FXYD3 BRSK2 KANSL1L SNRPC SRP68 OS9 DGKI CBLN1 WDR19 H2BC12 CDK18 KLK2 GRAMD1B TRPM4 MSRA EEF1B2 LCE2B TVP23C ANK1 KRT10 ANP32B CASZ1 TAGLN DES KRT31 CDHR1 HRC USP17L11 SIDT1 EIF5AL1 PIGL RFXANK KRT78 ZNF565 FOXP1 LRP1 NUCLEOLIN OAS3 SOCS3 CABIN1 MGST3 TMPRSS9 CNIH3 SIPA1L3 CAPRIN2 RINT1 MCM5 ITPR1 PLOD3 NKX1-2 NES HRNR GPX4 SLPI VASH2 FMN2 DHX32 FERMT3 CXCL10 CLSTN3 CPT1B NTRK3 PRKN A2ML1 PLB1 GDPD5 C11orf24 CPLX2 CPS1 SLC23A1 NDUFB7 CLK3 CA12 SPRR1B LGALS1 LRRC3B BOC KRT33B ARAP1 SLC9A2 GOLGA6L2 HSD17B4 MOBP KIT KRTAP19-3 CENPT LILRB4 CWH43 PDE1C DHX38 TDRD9 GJB6 ATP5PB SPINDOC SPRR2F MMP11 GAS6 FRMD4A RARG ITGB4 SART1 PNLIPRP1 POMT2 ARL6IP4 TCF4 MACROD2 ASCC2 ZNF547 SEMA4D CDH1 TYRP1 SLCO3A1 SULF1 SARS2 PTPRZ1 GJB2 POLR2F HDGFL1 C7 KRTAP4-4 OLFML3 RASGEF1C ETFRF1 MKKS SPTAN1 FGF12 SLC6A12 CACNA1C FYB1 SYT3 CHRNA7 DKK3 MITF GLMP PENK DMKN FGD2 SERPINB7 IRAG2 PRB2 NR2C1 DAP3 CNTNAP2 H4C4 GPC5 PTPRO GCNT2 TNXB PATJ HOXB7 VPS4A ST18 CDK4 CNTFR CENPK MT-ND6 INPP4B CD247 GMPR C1R DMPK RUNX1T1 MAGEA4 UBE2S APP SEMA7A TACC2 SLC16A3 ABLIM1 AP1S2 KRT34 FANCA MYLK MUC12 BICDL1 SLC6A15 DNAJC13 ESPN SPARC SOX8 RGL3 ANKS1A CDK6 SLURP1 NEDD4L SLC2A11 MS4A7 POLE IFI6 CD4 RELB NFASC LRP11 GPRC5D S100A13 ACSF2 AR MRPL4 TPM1 IL7R RTN2 KRT77 HSPA5 MOK KRTAP4-6 CAPN12 NREP RAB25 NPM1 KCNA2 MS4A6A MECOM WNK2 NAP1L1 KRT85 PTPRN SOBP COL11A2 LUC7L3 IKZF1 RPL24 MAL2 H2AC19 SLURP2 ASAP1 PDXDC1 LGALS8 TAF11L5 GORASP1 CXCL9 PIK3R5 RAPGEFL1 RNF19A CCND1 KIF1A SELENOS DAB2 SPG7 MT4 LAMA2 TSHR ZAP70 CBLN2 EVPL C3 HSP90AA1 GRHL2 WIPF2 DEFB103A MINK1 DYNLT3 SCUBE2 LGALS9C REPS2 GLTP IGF1R CD24 MTUS1 DNAAF1 IL18 COL9A3 COL6A2 KLF5 SLC2A3 SLC38A6 SMAP1 DNAH9 WDR59 FDCSP CKMT1A SPON2 RAB5A C4B CASP14 LCE2A SLC11A1 IGF2 RPA3 MIA3 DEFB1 ABCB9 CAMK4 THBS2 KRTAP4-5 PNCK WFDC12 LGMN CMTM4 POF1B SNAP25 EXOC3L4 ASNS HYDIN CLCN7 EFNA3 LY6G6D TMEM132A KRTAP9-3 SCNN1A ANKRD12 PEG10 RPL36AL ADGRB2 KRTAP2-2 TRIM9 CUL9 RAET1E MIA ACTN2 WARS1 CNTN3 COL18A1 METTL1 GDF15 ITGB2 KRTAP13-2 DSC1 CCDC180 CABP4 SERPINB5 RBM19 RFX4 AQP3 MCOLN2 ST3GAL1 TWIST1 KDM5D YBX3 APBB2 MYO15A MFAP5 ARHGEF4 PRTG CCDC171 KCNK6 NID2 PDE1B ZBTB35 EPB41L2 PDE6B PARP1 FGF7 CYP4F12 SLC35B1 CADPS PPP1R13L KRTAP4-9 SH3D19 RPL12 PLCB2 RPS29 SRPX2 SACK1A FOSB CBFB HAS2 JDP2 LZTS1 CCL18 THEMIS2 CPA4 RGS14 PRKCE DIO2 STXBP1 LARP7 H3C2 DONSON SERPINE2 GINS3 KRT1 PPFIBP2 DLX5 QPCT BICD1 HLA-B CORO7 RPL39 PPP2R2C PRRX1 PAX3 SLC19A1 PDE4DIP SAA1 GABRB3 GCK NALF1 HAX1 LCE3C ATP2C2 HEBP1 GYPC ADCY4 MTRR CUL7 VPS50 ISG15 ATP5PF PSORS1C2 YOD1 GRHL1 PPFIBP1 H1-5 CD63 MLANA CERS3 NALCN NECTIN4 HERC6 BUD31 MYL6B ICAM1 COMP TCF7L1 SPRR2A RPL29 CPSF1 PXYLP1 ARHGDIA CCL3L3 HEBP2 UBD SAMHD1 H4C3 SEPTIN4 DSTN RPLP2 LRRC15 COL11A1 RASIP1 CYBC1 EIF5 PROX1 ABCB5 LCE3D DDX5 LURAP1L H2BC4 MLEC PLCD3 AQP5 RUFY4 SUOX PARP12 SET DTL XAF1 GABRG2 H4C12 CPNE6 BDH1 VAV1 POMT1 AOAH MYH14 CHI3L1 FN3K GNB5 BARX2 S100A4 MSC KNDC1 PIK3C2B TENM3 DDX41 TMEM45A NRXN2 BBS5 ZBTB16 RPL10A SRGN GJA1 GDF11 RAPGEF5 CXCL5 PRM3 ALPK1 POLE4 TRMT1 KRT75 CHKA NNMT TMEM185A CCDC93 PCDH19 RPS7 PSTPIP1 TMSB4Y JAG1 MAGEA3 SPACA6 CCZ1B IRF1 PCNX2 KIF25 PHF20L1 CHRNA4 EVL WDR7 SACK1B CCN5 BCL2A1 MYH11 SRRM3 ATP2A3 VXN S100A8 ASPRV1 NCAM1 CRLF1 RPL6 HAL HERPUD1 DUOX1 TOMM7 TMPRSS4 IDE KLK11 PLA2G2A NFATC4 KRTAP1-5 CYP4F8 C1S DSC2 TNC TAF11L10 EEF1A1 STUM DUOXA1 CDH3 PPP3CA ETS1 ETV5 PPP1R14C KRT16 SPCS1 HP LYPD1 SPIRE2 PKP1 RPS8 TP53BP1 PSMD4 UQCRB CIITA MIF CSF3R PLXNA2 PLPP3 EPS8L2 BTNL9 FXYD6 EGLN3 PPP1R12A DSG1 PDGFRA GASK1A SPCS2 LIG3 PRMT7 PACS1 KRTAP4-2 KRT83 ADGRG1 RPS12 CA14 EMX2 H1-2 MCOLN1 ANXA8L1 ANP32E NEU4 PRPF40A TMC6 CGN PAG1 PTGR3 CCL2 MKRN3 FYN PLA2G4F SH3RF2 FGFR2 AGAP3 MGAT5B NFKBIZ LYG1 HOXD13 HLA-DOA JRK GDF7 KRTAP3-1 PIEZO2 RUNX2 S100A6 FABP4 RPL7A ABCC8 SCAND3 YWHAE SEC62 MARCKSL1 KCNMA1 STRA6 MYEF2 MET TEX261 CXCL14 OAS2 PRRT2 BANP CYSLTR2 KLK5 RIPOR1 CLEC3B PFN1 S100A9 PTGDS ITGAL RPL30 TAF11L14 MASP1 H4C2 SF3A3 CDH19 ASPN SDCBP RPL18 SPP1 RGS5 EPPK1 L1CAM STAG3 RELN HMGN5 SLU7 FLRT2 TKFC PARD3B FTL IQCF3 SH3TC1 EPHB6 HOXC10 CYBA SERPING1 KRT80 RPN2 KRTAP9-7 CCDC57 RPL37 NLRP1 FCGR2A SIDT2 DYRK4 POU4F2 SYNPR FAM13A RPL8 KIF5A CDK2 DDX11 PRDM8 GFAP FOXE3 SPTSSB COL2A1 SLC31A2 FAM180B GLDC RPS6KA6 PFAS GBP2 DOCK5 KALRN CALML3 SGSM2 SLC19A2 C1RL TTLL11 GSTM2 CCDC13 PDIA4 KRT15 CAPN3 TMEM184A SYBU LCE2D JAKMIP3 AKAP6 LAIR1 AMN1 ST8SIA1 SUPT16H PCOLCE2 NBL1 TRIM63 KRT84 SIK1 ZDHHC11 CDSN ELN RPL22L1 CYP2E1 PPL TTC9 SYNE1 STEAP4 TF ELK3 CALML5 CCHCR1 RAPGEF4 RBP1 RTTN PGA3 ACACB SGCE PAM CCL19 CTNNB1 TAF1C DLC1 SPRR2E DOCK2 NEFM C2orf92 DSC3 BRD9 OR51B5 TMED2 EIF3C MICOS10 FBXO38 ABCC12 KRTAP2-4 SFRP2 SLC25A48 RDH12 SNAI2 PPIP5K1 NRG1 SOX4 KLK8 NDUFB10 ATP5F1C LYPD3 COX7C ANP32A PDLIM3 RBFOX1 TGFB3 COXFA4L2 ZNF749 RPS17 LRP12 C12orf76 GRIK2 SPRY4 COL3A1 COL21A1 SLC2A1 FEZF2 LY6L TBC1D3L ODF2L CACNA1A FAR2 SLA PDE10A TRIM7 PHF23 LRP8 KRTAP4-11 RPL26 JCHAIN TM4SF1 CTU2 NOP58 DOC2A TOLLIP GBP1 TIMP1 MRPS35 SEMA6A L3MBTL3 ADRA1A FRMD5 CHL1 SP110 BEST1 DACH1 CCDC66 DNMT1 TXN FEZ1 CPXM1 NDUFB9 EPSTI1 SP8 ANO7 CCNB3 RAB17 ELMO1 FGFR3 TMEM80 SPINK13 IFTAP CLCA2 SLCO2B1 TMEM116 MMP9 MRPS23 ZNF750 CXXC4 H1-4 RAD21 TMC8 KRT7 CFH PER1 TREM1 PALLD COL5A2 NPIPA9 UBTF MZT2B RAB13 ENO3 CHRNA3 KRTAP13-4 WBP11 FAM117B DAXX RBMX SFN PWWP2B DNAJC17 HTATSF1 KRT81 PLAC9 RSRP1 IFI44L KCNK2 GPX3 JAML COL17A1 DGKA ANK3 NLRP2 PERP CDH13 ACSBG1 SP140 UPP1 CEP83 MYRF KRTAP4-12 PCSK7 ACP3 HLA-DQA1 TSPOAP1 DST TPPP3 DDX23 CCL14 PAK6 DCN ARPC1B RPS26 SPRR3 LORICRIN FGD5 EPHA4 STAB1 PGA4 PTPRS TRIM22 EFEMP1 SOX10 COMMD6 CRY2 LUM H4C11 MAPK10 CNTN2 PDZD2 QTMAN TAF11L3 CRISPLD2 PPFIA4 DLGAP1 KRT17 COL7A1 PRG4 GCOM1 CCN3 ARPC1A SLC4A4 SELENOM SPARCL1 CD226 H3C7 NLRC5 SERPINB13 DAPL1 NPIPB2 ELOVL4 ABCA8 RHOH AIF1L DBN1 AHNAK FABP5 UTRN HBB SLC8A3 IFITM1 CSKMT RPL22 ROPN1B EFTUD2 IFI30 ULK4 LRPAP1 CTSH KRTAP11-1 NAMPT CRYBG1 EDNRB CD48 PI3 CLEC4E NSMCE1 HORMAD1 LGI1 IL6 H2AC14 CXCL3 POU3F3 NDRG2 MFAP4 ANXA6 CRABP1 UBA7 KASH5 PALMD SERPINB12 RNF213 PHYHD1 FAAP20 STX1A MT-ATP6 NKAIN3 ATP10A HOPX RAPGEF3 DPP6 FOS TGM1 SAT2 FGF9 KRTAP20-2 SPINK6 PLEKHA4 PHACTR1 KRTAP19-7 SULF2 PLEKHB1 TMEM154 TRAF3IP3 TLE4 KRTAP7-1 PAWR WDR81 PXDN CNKSR1 SERPINA12 CYP27A1 NADSYN1 CEP295NL MDK CYFIP2 CHTF8 TSPAN18 RGS7 RPH3A CKB CLASRP PELP1 COL22A1 PABPC1L KRT8 RPS28 H4C14 PDK4 SPATA13 GAD1 CYP3A5 PARP10 COTL1 KCNN2 GGCT DHDDS ZNG1E SLC4A2 RRM2 VSIG8 SOD2 RBCK1 IFT81 FLG ITGA7 OCLN LCE1F GGH HBA2 ECM2 IFFO2 STK32A LMO7 CDK11A TMEM161A DUX4 HINFP FHL1 DEGS1 KIAA1217 KRT36 ZNF521 DNM1 BBS1 DSP VGF RINL ROPN1 SYTL1 FAM162A ASGR2 UBE3D HLA-G SATB1 NOP2 SLC51A XRCC6 NLGN1 SCARB1 DUSP4 POU3F2 APBA2 GRB7 SFRP4 XRRA1 G0S2 RPL36A-HNRNPH2 CCN1 IMPA2 ELF3 RPS16 PSMD2 TP63 ATP5MK FLI1 PCMTD2 CDK11B MTARC1 CD53 ANKS1B NUTM2D H3-3B FTSJ3 TSC22D3 CXCL12 RGS1 MMP2 KNOP1 TIMM50 LRRCC1 COL6A1 PLAG1 ATP5F1D LDLRAD4 GABRA1 PRUNE2 SAT1 CD36 NDRG4 ZNF331 ACTG2 RND1 SH3BP4 SPIB PMEL USP13 GSTP1 SORBS1 POLR3GL ZSCAN5A METAP2 HNRNPC LYZ NEURL4 GOLGA8B TM7SF3 PGAP1
Column: PCMR-39-0-s010.xlsx-S2C_module_membership-gene_symbol

Genes (9): C3 C9 SUPT20H C5 C4A C12orf57 C2 C6 C7
Column: PCMR-39-0-s010.xlsx-S2H_cut_height_clusters-cluster

Genes (8): C6 C9 C4A C3 C12orf57 C7 C5 C2
Column: PCMR-39-0-s010.xlsx-S2J_gene_number_by_module-best_matching_cluster

Genes (410): ATP5PB LGALS7 HSP90AB1 LAMA3 LGMN RASGRF1 KIF1A KRT83 LCE1F RPS12 H1-3 ITGAL PRKCSH COL5A2 IL1B PFKM RPL8 PLCB4 DSC3 H2AC7 RAPGEF3 KRTAP9-4 SERPINB3 KRT5 KRT33B REC8 KRTAP4-11 PTMS KRT2 OAS2 DST RPL27 APP EEF1A1 HLA-F LCE2D H3C4 CIT RPL36AL SORBS1 GBP2 MGST3 PLOD3 HSPA9 SPRR2A COL21A1 RPL24 KRT23 RPS16 CHRNA3 COL2A1 OAS1 COL6A3 IVL CHRNA7 KRT6C IL6 CXCL8 MCM2 ATP5PF LCE2B RPL29 GNB5 MYO1F PAG1 H1-2 POF1B FTSJ3 LCE2C TAF11L5 PABPC1L COL12A1 CDH4 TP53BP1 PPL KRT78 PARP1 CXCL10 HP KRTAP4-2 NARS1 DSC2 COL6A2 RPL6 MDM2 RPL3 CXCL3 CTNNB1 KRT80 PHGDH SPRR2F ANP32B ACTN2 PSMD4 RPL10A HLA-DPA1 CAMK2A ITGA6 H4C5 CASP14 RPL7A COL1A2 KRT15 H1-4 KRTAP4-6 KRT85 H2AC14 ARPC1B H4C11 H3-3B TAF11L7 ITGB4 DBN1 LCP2 ALDH3A1 IFT81 KRTAP13-2 HCLS1 RPS28 PLCB2 EEF1G H4C4 KRTAP2-1 RPL30 KIF25 H2BC17 COL11A2 HLA-DRB5 B2M IK NPM1 SDCBP DDX54 CBFB KRTAP9-8 COL13A1 LCE1B COL22A1 KRTAP2-4 VAV1 LCE1D EIF3CL RPL22L1 LAMA5 PLEKHA4 PDIA4 TUBB4A EFTUD2 EVPL HGS RELA DSP IRF9 FXYD6 CEP83 KRTAP19-1 KRTAP4-7 GBP1 KRT6B MRPL4 KRTAP2-2 DDX41 COL3A1 OAS3 MYLK TAF11L3 THBS1 TPM1 RPS15A PCOLCE RPN2 S100A14 DCD CCDC136 SPP1 DEK SPRR2G H3C2 KRT31 KRTAP4-8 RPL36A TCHH ATP2A3 COL1A1 H4C12 H1-5 WDR46 KRTAP19-7 KRTAP4-5 S100A1 SCN8A KRT18 KRTAP4-9 CXCL1 PIH1D1 PSMD2 CSTA DSG1 FLG EPB41L2 KRT9 P2RY6 ITGA4 LCE3E RPL18 CSNK2A1 YBX1 IPO4 RUNX2 TUBA4A CTSL H3C7 KRT39 RPL36 LAMA2 FGFR2 MT-ND6 KIF5A CHFR MMP2 CXCL5 HBA2 KLC4 H2BC4 IMPA2 CALML5 SNCA BUD31 HLA-B ANK1 KRTAP2-3 KRTAP9-7 RPS17 RAPGEF4 RPL26 RPL36A-HNRNPH2 PRKAR1B ARG1 FABP5 KRT77 SEC61G KPLCE ITPR1 COL5A1 DSC1 CXCL2 ATP5MK KRT14 ITGB2 SPRR2E PPP2R2C THBS2 KRT86 LCE1C KRTAP19-3 SART1 C1R H4C14 H4C3 SPRR1A NFASC LCE6A PKP3 SF3A3 H2AC19 KRTAP13-1 DSG4 COL27A1 CNN1 RPS10 ZAP70 ANP32A H2AC20 NDUFB9 CCL3L3 ATP2C2 KRT10 H2BC12 COL6A1 SRP14 FFAR2 CCL19 KPRP NAP1L1 JUP KRT17 MCM5 TAF11L10 LCE2A CTSS COL7A1 HLA-DRA GSTM2 CD4 SFN H4C2 SPRR1B GRB7 RPS2 KRT16 ABCF3 H3-3A MYO9B RPL11 RPS8 THBS4 CDSN KRT33A LCE3C PKM SMAD1 RPL12 SRRM1 CDH18 MYH14 DDX23 MYH11 GPATCH4 HRNR TAF11L14 PRPF40B GBP5 TP63 RPS29 COL24A1 LORICRIN CDH6 CCL21 ALDH3B2 RPS18 PKP1 KIF5C PI3 HBB FAU H2AC18 SERPINB12 RPS7 ABI3BP CACNB4 CTSK ADCY4 LCE1A COL14A1 KRT84 CHRNA2 SPRR2B CXCL9 CACNA1D LUC7L3 CACNA1C SPRR2D ALDH1A2 KRT6A SORD GNAO1 AR CHRNA4 C1S ITGA10 ALDH1L1 TGM1 RPLP2 SPTA1 COL4A1 PRC1 ANK3 IL18 C3 LCE1E KRT81 ANK2 CCL2 RPL37 SPCS2 KRTAP9-2 COL9A3 UBD FLG2 CCAR1 SPTBN2 KRT36 DNAJC11 HLA-DQA1 LCE3D KRTAP4-1 ISG15 ADRA1A KRTAP4-4 TKT RRM2 KRT75 KRTAP13-4 CDH1 KRT1 RPS25 ABAT TUBA1A HLA-DRB1 RPL39 SERPINB5 RPL14 RPS27 MAK16 PPP2R2B SERPING1 RPL22 KRTAP9-9 ATP5ME P3H1
Column: PCMR-39-0-s015.xlsx-S3C_MCODE_membership-gene_symbol

Genes (7): PARP1 PLOD3 CTSS CCAR1 IPO4 PAG1 MYO9B
Column: PCMR-39-0-s015.xlsx-S3D_M9_MCODE_components-seed_gene

Genes (91): COL9A2 COL3A1 COL8A2 P3H1 P4HA1 COL6A5 COL14A1 CTSK CTSS COL23A1 COL11A1 COL4A3 COL6A1 SERPINF1 COLGALT1 P4HA2 MMP2 LOXL2 COL10A1 GREM1 MMP1 COL5A3 COL17A1 COL27A1 COL21A1 COL4A1 TGFB3 COL16A1 COL18A1 COL4A2 FAP P4HA3 CTSL P3H3 PLOD1 LOXL1 COL5A1 COL4A4 LOXL3 VWF COL26A1 COL1A2 CRTAP ITGB4 DST PLOD3 COL9A3 SERPINB7 P3H2 COL6A6 COL5A2 COL8A1 COL1A1 PCOLCE COL12A1 ADAMTS3 COL13A1 SERPINH1 COL15A1 COL7A1 PLOD2 COL20A1 COL25A1 ADAMTS2 COL6A3 PXDN BMP1 COL2A1 COL24A1 COL19A1 FKBP10 PCOLCE2 LOXL4 COL6A2 COLGALT2 P4HB CREB3L1 ITPR1 CIITA MMP9 COL22A1 ADAMTS14 COL9A1 COL28A1 ITGA6 COL4A5 COL4A6 LAMA3 COL11A2 LOX COMP
Column: PCMR-39-0-s012.xlsx-S4A_all_collagen_ECM-gene_symbol; PCMR-39-0-s012.xlsx-S4A_all_collagen_ECM-ensembl_gene_id

Genes (35): COLGALT2 COL11A1 PCOLCE2 P3H2 COL13A1 COL8A2 COL22A1 ITGB4 GREM1 ADAMTS3 ITGA6 FKBP10 COL4A6 BMP1 COL7A1 SERPINH1 COL19A1 COL9A1 MMP1 TGFB3 LAMA3 PLOD1 COL6A5 COMP COL9A3 PLOD3 SERPINB7 LOXL2 VWF MMP9 COL11A2 COL21A1 COL17A1 COL14A1 CTSL
Column: PCMR-39-0-s012.xlsx-S4B_significant_DEG-gene_symbol; PCMR-39-0-s012.xlsx-S4B_significant_DEG-ensembl_gene_id; PCMR-39-0-s008.xlsx-S8B_collagen_nail_vs_nonnail-gene; PCMR-39-0-s008.xlsx-S8C_collagen_three_group-gene

Genes (24): CCL18 TNF CD80 C1QC IL6 CD163 TGFB1 TREM2 CCL22 MARCO CD86 SPP1 CD68 NOS2 MRC1 C1QB APOE IL10 CXCL10 CXCL9 IL1B C1QA IGF1 MSR1
Column: PCMR-39-0-s005.xlsx-S6D_marker_panel_24genes-gene

Genes (5): APOE LOXL2 COL11A1 BMP1 SPP1
Column: PCMR-39-0-s018.xlsx-S7A_purity_HC_stage-marker; PCMR-39-0-s018.xlsx-S7B_purity_T_category-marker

Paper: PMC13755139
